Paper: PMC11677843
Source: Rummagene, which extracts columns of genes from supplementary tables. Genes are given as human symbols even where the study used another organism, and not in the table's order.

Column: ijms-25-13466.nxml-Table_2-Gene
Genes (6): LIPA APOB ABCG8 LDLR ABCG5 CYP27A1
